Gene lists read by software from the paper's tables and supplementary files (Rummagene). Names were converted to human gene symbols, whatever the organism studied; row order is not kept.

Genes (13): AKT1, ARID1A, CDH1, GATA3, KMT2C, MAP2K4, MAP3K1, NCOR1, NF1, PIK3CA, PTEN, RUNX1, TP53
Column: 41698_2023_365_MOESM2_ESM.xlsx-BRCA-Unnamed_0
Caption: that in most tumor types, mutations in several genes were predictable from histology (Fig. **1**)  Supplementary Data 1

Genes (16): AMER1, APC, ARID1A, ATM, BRAF, FBXW7, KRAS, NRAS, PIK3CA, PIK3R1, PTEN, RNF43, SMAD4, SOX9, TCF7L2, TP53
Column: 41698_2023_365_MOESM2_ESM.xlsx-CRC-Unnamed_0; 41698_2023_365_MOESM3_ESM.xlsx-CRC-Unnamed_0
Caption: that in most tumor types, mutations in several genes were predictable from histology (Fig. **1**)  Supplementary Data 1

Genes (9): ATRX, EGFR, IDH1, NF1, PIK3CA, PIK3R1, PTEN, RB1, TP53
Column: 41698_2023_365_MOESM2_ESM.xlsx-GBM-Unnamed_0
Caption: that in most tumor types, mutations in several genes were predictable from histology (Fig. **1**)  Supplementary Data 1

Genes (10): BRAF, EGFR, KEAP1, KRAS, MGA, NF1, RBM10, SMARCA4, STK11, TP53
Column: 41698_2023_365_MOESM2_ESM.xlsx-LUAD-Unnamed_0
Caption: that in most tumor types, mutations in several genes were predictable from histology (Fig. **1**)  Supplementary Data 1

Genes (9): CDKN2A, FAT1, KMT2D, NF1, NFE2L2, PIK3CA, PTEN, RB1, TP53
Column: 41698_2023_365_MOESM2_ESM.xlsx-LUSC-Unnamed_0
Caption: that in most tumor types, mutations in several genes were predictable from histology (Fig. **1**)  Supplementary Data 1

Genes (43): APC, ARID1A, ARID4B, ARID5B, ATM, ATRX, BCOR, BCORL1, BRCA2, CASP8, CTCF, CTNNB1, CUX1, DICER1, EP300, FAT1, FBXW7, FGFR2, INPPL1, JAK1, KMT2A, KMT2B, KMT2C, KMT2D, KRAS, MAP3K1, MGA, MSH6, NF1, NSD1, PIK3CA, PIK3R1, POLE, PPP2R1A, PTCH1, PTEN, RASA1, RB1, RNF43, SETD2, SPOP, TP53, ZFHX3
Column: 41698_2023_365_MOESM2_ESM.xlsx-UCEC-Unnamed_0
Caption: that in most tumor types, mutations in several genes were predictable from histology (Fig. **1**)  Supplementary Data 1

Paper: PMC10050159
